Source: Rummagene, which extracts columns of genes from supplementary tables. Genes are given as human symbols even where the study used another organism, and not in the table's order.

Genes (16): VDAC2 PHB1 EMD HSPA8 TUBA1C DLAT RANBP2 ATAD3A HAX1 IARS1 PGAM5 HSPA9 H1-2 RANGAP1 ROCK1 ERLIN2
Column: EMBR-22-e50640-s007.xlsx-FPLC_MS_identifications-Protein_Name
Caption: we confidently identified 12 interacting proteins (Fig 3E, Appendix Fig S3C and D, Table **EV5**)  Table EV5  Click here for additional data file

Paper: PMC7788448
